Source: Rummagene, which extracts columns of genes from supplementary tables. Genes are given as human symbols even where the study used another organism, and not in the table's order.

Genes (195): EPHB2, MVB12B, FOSB, LRP5, TBC1D5, UNC5B, THSD4, RPTOR, ST8SIA1, EEFSEC, ANKRD44, KIRREL3, LRBA, APBB2, PDE1C, JARID2, CCDC7, GPC6, AKAP6, AGPAT3, CXCL3, CHST11, ARHGEF10L, MAGI2, ANK2, JAZF1, PITPNM2, RIPOR3, DAAM2, GLI2, APBA2, ARHGAP28, SH3RF3, FRY, EGR3, PRKG1, MT-ND5, MT-ATP8, ARHGAP42, TIMP3, CACNA1A, ADAM12, MSI2, INPP5A, FHOD3, CACNA2D1, MEF2C, VPS13B, ANK3, GNAO1, DEPTOR, BCAS3, TBC1D22A, NPAS2, COL27A1, ANKRD20A1, SEMA5A, PRKAR1B, RPS6KA2, MAGI1, PAPPA, PTGIS, LPP, STX8, EXOC6B, SNX29, COL18A1, NCKAP5, SLC25A21, EHMT1, PTPRG, DYSF, MINAR1, XXYLT1, RABGAP1L, NR4A2, PARD3B, CAMK1D, DCLK1, MICAL2, CHSY3, TRAPPC9, SULF1, ADAMTS2, SYT1, TMEM178B, KAZN, EXOC4, PCDHGA4, SNTB1, PLLP, DAPK1, DIP2C, AJAP1, HDAC4, SPRR2D, FAF1, GMDS, SMYD3, TNS3, ITGA11, MAD1L1, TTC28, COL5A1, TMEM132D, SLIT3, HSPA5, MT-ND4L, NFATC2, NTRK3, LMOD1, KLHL29, ZC3H3, SDK1, NRXN3, TMEM132B, PRDM16, GLIS1, FNDC3B, CEMIP, MT-ND3, IGFBP5, TNFSF4, MAP2K6, ACTA2, ROR2, SND1, SDC1, MT-ND4, GRAMD4, SCUBE3, CDKAL1, SCFD2, SLC39A11, CDH4, PRKCA, ZMIZ1, CLEC16A, ADAMTS14, SPIDR, ROR1, CCL2, NALF1, SLC44A5, ZNF469, VPS13D, VAV2, DIAPH2, IL21R, XYLT1, RASA3, GRK5, ABTB3, CCN4, ITPR2, RPL22L1, ABCA1, AGAP1, ARHGAP39, BABAM2, GTF2IRD1, ANKRD11, CTIF, LTBP1, MYO10, CRADD, IL26, CSGALNACT1, CNTNAP3, COL13A1, ETV6, CDH13, TSPAN9, MGAT5, SBF2, DENND1A, NAV1, CXCL1, GRIK2, NAV2, DIS3L2, RXRA, ROBO2, CXCL8, MAML3, DOCK1, PKNOX2, MT-CYB, KDM4B, FARS2, TBCD, NTM, PAPPA2, AFF3, OPCML
Column: 12951_2021_1008_MOESM7_ESM.xlsx-downreg_genes_FC_-1_p_0_01-RNA-Seq_Analysis_-_MTM-NP_vs_control
Caption: MTM-NPs treated samples group with close PC1 values but far from control samples (Fig. **7**)  Additional file 7: Table S3. RNA-seq analysis showing KEGG-pathways up- and down-regulated in cells treated with free MTM vs control

Genes (189): NAV1, RIPOR3, PLLP, IGFBP5, ANKRD20A1, DENND1A, PTGIS, CDH13, MAML3, CXCL8, NTM, DIS3L2, TBC1D5, ADAMTS2, GPC6, ADAM12, PDE1C, ITGA11, ACTA2, TMEM178B, SNTB1, VPS13B, SPIDR, AFF3, ZNF469, GNAO1, COL5A1, FRY, MINAR1, CCN4, ST8SIA1, IL21R, TNS3, TTC28, MVB12B, PRKCA, GRK5, PAPPA, FNDC3B, CEMIP, SCFD2, ABTB3, SCUBE3, COL13A1, AJAP1, CXCL3, PRKG1, RPL22L1, EXOC6B, CACNA2D1, ZC3H3, EPHB2, FARS2, SND1, TBC1D22A, MAGI1, AKAP6, ROR2, DCLK1, ADAMTS14, SDK1, PAPPA2, SBF2, CSGALNACT1, FAF1, COL27A1, GRIK2, ANK3, MGAT5, PRKAR1B, CTIF, TMEM132D, TBCD, XYLT1, PCDHGA4, CLEC16A, CNTNAP3, APBB2, CDKAL1, HSPA5, RABGAP1L, NFATC2, ARHGEF10L, CRADD, BABAM2, GLIS1, ARHGAP42, JAZF1, MAGI2, ANK2, SH3RF3, ITPR2, PTPRG, NR4A2, XXYLT1, KDM4B, ETV6, SNX29, MYO10, NCKAP5, GMDS, MEF2C, SMYD3, CXCL1, KLHL29, KAZN, LRP5, UNC5B, EXOC4, RASA3, TRAPPC9, FOSB, THSD4, MSI2, ABCA1, GLI2, VAV2, LTBP1, EHMT1, GTF2IRD1, PITPNM2, MAD1L1, NAV2, STX8, ZMIZ1, DIP2C, LRBA, CCDC7, COL18A1, TSPAN9, NALF1, RXRA, HDAC4, ARHGAP28, TIMP3, CDH4, NRXN3, DOCK1, ARHGAP39, SULF1, DEPTOR, SEMA5A, KIRREL3, IL26, CACNA1A, NTRK3, PARD3B, CAMK1D, FHOD3, CHST11, RPS6KA2, SLC39A11, LMOD1, GRAMD4, SLC25A21, MICAL2, TMEM132B, PKNOX2, SLIT3, JARID2, AGPAT3, BCAS3, LPP, DYSF, SPRR2D, ROR1, MAP2K6, AGAP1, TNFSF4, RPTOR, ANKRD44, SYT1, ANKRD11, CHSY3, APBA2, OPCML, CCL2, DIAPH2, NPAS2, EEFSEC, SLC44A5, SDC1, ROBO2, PRDM16, INPP5A, EGR3, DAPK1, VPS13D, DAAM2
Column: 12951_2021_1008_MOESM7_ESM.xlsx-downreg_genes_FC_-1_p_0_01-Unnamed_1

Genes (32): BCL2L11, ARTN, SCNN1D, PALM3, SLC38A4, GPER1, C1QL4, PRRC2A, MYO7B, SLC12A5, FAXDC2, ZHX1-C8orf76, GJB3, GLI1, AMIGO3, LPAR2, SLC29A4, ZNF19, LRRC4, MISP, FGFR3, LHX9, ZMYND10, EIF3CL, RIMS3, MYO5B, MESP1, SECTM1, TMC6, SPMIP4, HPSE, SLC16A14
Column: 12951_2021_1008_MOESM7_ESM.xlsx-upreg_genes_FC_1_p_0_01-RNA-Seq_Analysis_-_MTM-NP_vs_control; 12951_2021_1008_MOESM7_ESM.xlsx-upreg_genes_FC_1_p_0_01-Unnamed_1

Genes (391): HSPA5, BABAM2, ETV6, SDC1, CXCL3, TTC7A, UNC5B, PREX1, GMDS, PAPPA, PAPPA2, FHOD3, NR4A1, PDE1C, PLCE1, PLCB1, SH3PXD2B, SUGCT, MAML3, RXRA, COL5A1, SEMA5A, NPAS2, COL4A2, THBS2, ABCA1, RAPGEF5, NR4A2, PITPNC1, FRY, AGPAT3, DPYD, GRB10, SORBS2, CAMK1D, SLC45A4, CNTNAP3B, STK32B, TIAM1, SCUBE3, CHSY3, PRKAR1B, ARID1B, EBF2, GCNT4, FAM20C, CACNA2D1, DOCK10, VAV2, MYO9B, ITGA11, MAML2, EPHB2, TTC7B, HAS2, STX8, CTIF, GPC6, ANKRD20A1, MT-ATP6, RPL22L1, SCFD2, TSPAN18, KAZN, FOXN3, TBCD, NDRG1, MEGF6, CXCL8, IMMP2L, AGAP1, HSPG2, PACSIN2, FTO, RIPOR3, SPOCK1, AFF3, TMEM132D, WDR25, PTPRG, MT-CYB, AJAP1, LRP5, DIP2B, NALF1, SLC24A3, PARN, CRISPLD2, BCAS3, ANO10, TSPAN9, SHC3, COL13A1, ZFP36, NCKAP5, SBNO2, PLXNA1, LMOD1, CHST11, NFIC, DEPTOR, NHSL1, MAGI1, FCHSD2, APBB2, MT-ND4, ADAMTS3, FARP1, ARNT2, ADAMTS14, SPRR2D, MVB12B, EXOC4, ADK, MYO10, NACC2, FAM53B, PARVB, DLG1, GRK5, SGK1, MT-ND3, XXYLT1, PARD3, SYT1, ST6GAL2, CCN4, NHS, DNM2, ITPR2, KDM4C, DNAH1, CDK14, ITPR1, TMEM135, FPR1, DAAM2, ACTA2, CEMIP, MICAL3, FARS2, CCDC102B, PRKG1, DUSP1, KIAA1549L, GAK, CLEC16A, TULP4, MAD1L1, CRTC1, ROBO2, SH3RF3, JARID2, ARB2A, VPS13B, APBA2, LRMDA, ST3GAL5, KLHL4, TMEM132B, BDKRB2, LRBA, LRP8, KCNK2, EGR3, WDR7, CDKAL1, PLXNA2, PEMT, EDNRA, SBF2, COG5, KDM4B, FBXL7, LRRC17, DIS3L2, GRAMD4, DUSP5, DHRSX, NFATC2, COLEC12, FMN2, NPIPA5, QTGAL, APCDD1L, ATP11A, FUT8, CTBP2, CMIP, CAMK2B, DIAPH2, ARHGAP39, XYLT1, SUPT3H, ADAM12, ANK2, MAP2K6, ZNF423, NRXN3, MAGI2, EGR1, SVIL, MYLK, MICAL2, DCLK1, ZFHX3, DOCK4, SNTB1, KLF12, CDH4, ZNF385D, PRDM16, ZNF407, RPS6KA2, ANKRD11, NRP1, PITPNM2, ARL15, TBC1D22A, KIAA1755, UST, ALG14, DNER, CSF3, GLIS3, KLHL29, MGAT5, MT-ND4L, ANKS1A, DISC1, ATG7, NR3C2, RAI1, BHLHE40, LPP, EXOC6B, EBF1, SLC22A23, GLIS1, ANK1, RAD51B, ADAM19, TBL1X, LSAMP, KIAA1671, MYO1E, TIAM2, GJB2, NLGN1, DENND1A, CD82, NTM, CDH13, EXT1, INPP5A, TANC1, THBD, ESR1, NAV1, CEP128, FAM193A, SNX29, BNC2, SPSB1, ST6GALNAC3, JAZF1, PHEX, CNIH3, AHDC1, FOXS1, GALNT10, PARD3B, IL26, ERC1, TNFSF4, AKAP13, RABGAP1L, ARHGAP42, GNAO1, RGS2, ZNF469, TTC28, GFPT2, SLC39A11, THSD4, RASA3, COL27A1, GSE1, CXCL2, ANKRD44, GPAT3, HDAC4, LIF, COL4A1, PSD3, SSBP3, APBA1, CHCHD6, SLIT3, TNS3, TANGO6, FOSB, RAPGEF1, COL5A3, SLC6A17, HIPK2, DOK6, SASH1, THADA, CNTNAP3, ITGA2, PTPRJ, BBS9, VEGFA, EIPR1, ZMIZ1, PRKCA, KIRREL3, TENM4, CCDC81, NTRK3, OLFM2, IL21R, FRMD5, DOCK1, MT-ATP8, CGNL1, SND1, SEPTIN9, TIMP3, SEMA7A, PCCA, SEC24D, PTPRM, ZDHHC14, FAF1, TBC1D5, ARHGAP10, RNF152, ZC3H3, TMEM178B, ADAMTS2, LHPP, ROR1, LDLR, MYOF, IGFBP5, ENOX1, VPS13D, HLCS, NBAS, CXCL1, CASK, TOX2, RPTOR, ST3GAL3, CCL2, THSD7A, MSI2, SLC44A5, TRAPPC9, FHAD1, NAV2, CACNA1A, DIP2C, EHMT1, KIF21B, COL18A1, SMYD3, MMP14, GLI2, DYSF, ANK3, ABTB3, DYM, FNDC3B, PIP5K1C, LTBP1, MT-ND5, HMCN1, VAC14, PKNOX2, NTSR1, B3GALT2, ASAP2, NEK6, ARHGEF10L, SIK1, LIPG, PPM1H, DOT1L
Column: 12951_2021_1008_MOESM6_ESM.xlsx-downreg_genes_FC_-1_p_0_01-RNA-Seq_Analysis_-_free_MTM_vs_control
Caption: a higher level of gene expression modulation (522 DEGs) (Fig. 7C and Additional file **6**)  Additional file 6: Table S2. RNA-seq analysis showing genes up- and down-regulated in cells treated with MTM-NPs vs control

Genes (384): AFF3, NHS, PRKCA, COL18A1, IL26, GSE1, KLHL29, ITGA2, COL13A1, DNER, LPP, PLXNA1, GAK, APBA2, DPYD, HIPK2, NLGN1, ADAM12, SBNO2, DOCK4, ANKRD44, ENOX1, CHSY3, FOXN3, SNX29, FHOD3, MAP2K6, DCLK1, NPIPA5, EHMT1, PACSIN2, CHST11, PIP5K1C, CNTNAP3B, SPOCK1, ST6GAL2, WDR25, HAS2, OLFM2, FNDC3B, ITPR2, EXOC4, JARID2, DYM, PARVB, SEPTIN9, COL4A1, NTRK3, GCNT4, TOX2, TANC1, ATP11A, NTSR1, PTPRM, THBS2, XYLT1, NACC2, MAML3, ZDHHC14, VAC14, PAPPA2, MYO9B, SGK1, TSPAN9, DOK6, CCN4, CASK, PRDM16, ABCA1, FRMD5, CACNA2D1, KLF12, NR4A2, TENM4, CD82, THSD7A, CCDC81, PCCA, ANK2, CRTC1, ASAP2, NR3C2, MEGF6, CGNL1, SNTB1, TANGO6, ETV6, KIF21B, TRAPPC9, SVIL, CDH13, LIPG, FRY, FAF1, PEMT, MYOF, MICAL3, TMEM132D, GALNT10, SPRR2D, ARB2A, DOT1L, QTGAL, GPC6, SLC39A11, RGS2, CEMIP, CAMK1D, LRMDA, FARS2, HDAC4, FAM193A, COL5A1, LSAMP, ADAMTS3, LMOD1, PAPPA, MICAL2, ABTB3, LRP8, HMCN1, KCNK2, EBF1, RNF152, PSD3, GRB10, CTBP2, AKAP13, ADAMTS2, FBXL7, SUGCT, DUSP1, CXCL3, LIF, SBF2, DUSP5, ERC1, CXCL1, UST, KIAA1755, SASH1, THSD4, CNTNAP3, RPL22L1, FOSB, ZNF407, SMYD3, TBC1D22A, THBD, CHCHD6, NRP1, EXOC6B, NR4A1, DAAM2, FAM53B, MYO1E, CRISPLD2, TBCD, THADA, RPTOR, RAI1, CXCL2, PREX1, RAPGEF1, COL27A1, DHRSX, ANKRD11, SND1, PRKAR1B, MYO10, KIAA1671, SUPT3H, SCUBE3, MAD1L1, XXYLT1, CACNA1A, AJAP1, SORBS2, CAMK2B, IL21R, CEP128, DOCK1, VAV2, SLC22A23, ANKRD20A1, CLEC16A, ALG14, DIS3L2, EXT1, FCHSD2, DIP2B, EGR3, AGAP1, PLCB1, ITPR1, STX8, SEMA5A, RXRA, PARD3B, PRKG1, FAM20C, NPAS2, RAPGEF5, ROBO2, LRP5, SH3PXD2B, GLI2, GLIS3, ANKS1A, MAGI2, HSPG2, UNC5B, PARD3, SYT1, SCFD2, PARN, PHEX, SPSB1, ZMIZ1, EBF2, KAZN, MAML2, TIAM2, GLIS1, ANK1, TNS3, CNIH3, ZNF469, PLCE1, GRK5, LRBA, EIPR1, ZFP36, MAGI1, DLG1, LTBP1, ARHGAP10, CSF3, SLC45A4, B3GALT2, ATG7, FUT8, LRRC17, PTPRJ, APBA1, PPM1H, NAV1, TTC7B, MSI2, NCKAP5, ZNF423, PKNOX2, TMEM135, NFIC, BHLHE40, FPR1, FHAD1, KDM4B, KIAA1549L, FOXS1, NRXN3, ADAM19, EGR1, ACTA2, PITPNC1, STK32B, PLXNA2, IMMP2L, BCAS3, DNM2, IGFBP5, GRAMD4, MVB12B, PTPRG, TTC28, CMIP, RIPOR3, GFPT2, ADAMTS14, SLC6A17, GMDS, RASA3, ANO10, SLC24A3, NBAS, VPS13D, ZC3H3, GNAO1, GPAT3, ST6GALNAC3, TBL1X, SSBP3, ZFHX3, DOCK10, BDKRB2, TMEM132B, CXCL8, ADK, DNAH1, TTC7A, KLHL4, DIAPH2, NALF1, DEPTOR, WDR7, EDNRA, LDLR, HSPA5, PITPNM2, MYLK, JAZF1, SEC24D, AGPAT3, PDE1C, SLIT3, APBB2, SDC1, SEMA7A, DENND1A, NTM, CDKAL1, ARHGAP39, BNC2, SIK1, ARID1B, COLEC12, ESR1, ARHGEF10L, NAV2, SHC3, HLCS, KIRREL3, RABGAP1L, ROR1, TIMP3, CTIF, CDK14, NHSL1, SH3RF3, LHPP, TSPAN18, INPP5A, TBC1D5, ZNF385D, NFATC2, CCDC102B, EPHB2, COL5A3, SLC44A5, ITGA11, APCDD1L, MGAT5, MMP14, ST3GAL5, CDH4, DYSF, COG5, RPS6KA2, RAD51B, ST3GAL3, FARP1, VPS13B, TNFSF4, AHDC1, KDM4C, BABAM2, DISC1, ARNT2, TMEM178B, GJB2, COL4A2, ARHGAP42, VEGFA, CCL2, ARL15, NDRG1, FTO, ANK3, FMN2, TULP4, TIAM1, BBS9, DIP2C, NEK6
Column: 12951_2021_1008_MOESM6_ESM.xlsx-downreg_genes_FC_-1_p_0_01-Unnamed_1

Genes (66): CSKMT, VWDE, SECTM1, ADGRE2, WNT3, EID3, MISP, PALM3, TESMIN, ZNF488, KCNK15, AGBL3, PAQR6, GPER1, TMC6, LMTK3, DNAH17, SMKR1, PSMB8, COL11A2, SLC16A14, DRGX, BATF3, CDH24, CCDC136, TMEFF2, LHX9, FCHO1, RND2, MYO5B, RAB11FIP4, CA11, ZNF19, KRT17, C1QL4, FRZB, RSPO3, TRIM36, EVI2B, SPMIP4, CES3, SRCIN1, PURG, ZDHHC23, LRRC4, RAB39B, GPR162, MCF2L2, ITPRIPL1, GPR85, TGIF2-RAB5IF, SLC25A27, KCNH3, AVPI1, BCL2L11, CCL26, ELFN1, ZNF296, CSPG5, TMEM200C, C3orf62, HPSE, TXNIP, GPR146, SLC16A9, JMJD7-PLA2G4B
Column: 12951_2021_1008_MOESM6_ESM.xlsx-upreg_genes_FC_1_p_0_01-RNA-Seq_Analysis_-_free_MTM_vs_control; 12951_2021_1008_MOESM6_ESM.xlsx-upreg_genes_FC_1_p_0_01-Unnamed_1

Paper: PMC8419920
